Source: Rummagene, which extracts columns of genes from supplementary tables. Genes are given as human symbols even where the study used another organism, and not in the table's order.

Genes (20): COX18, COX15, COX11, SCO1, COX19, TACO1, FDX2, COX17, COX16, CMC2, OXA1L, COX20, SCO2, COX4I1, LRPPRC, SURF1, CMC1, CHCHD7, COX10, IMMP2L
Column: v1.xml-Table_1-HUMAN

Genes (24): CMC2, COX8A, COX15, COX11, COX10, COX20, SCO1, TACO1, COX17, OXA1L, MT-CO2, SURF1, COX4I1, COX16, FDX2, IMMP2L, CHCHD7, MT-CO1, LRPPRC, COX18, MT-CO3, COX19, SCO2, CMC1
Column: v1.xml-Table_1-Unnamed_3

Paper: PMC3262112
